Paper: PMC5157201
Source: Rummagene, which extracts columns of genes from supplementary tables. Genes are given as human symbols even where the study used another organism, and not in the table's order.

Column: peerj-04-2428-s002.xlsx-Sheet1-Unnamed_1
Caption: In this study, we used transcriptome data (**Supplemental Information 2**)  RPKM value of the 15 candidate reference genes in the transcriptome profiles of skeletal muscle tissue across 26 developmental stages  Click here for additional data file
Genes (15): B2M, RHOA, AP1S1, RPS18, ACTB, DRAP1, GAPDH, TBP, VAPB, RNF7, RPL32, H3-3A, PPIA, WSB2, API5
